Source: Rummagene, which extracts columns of genes from supplementary tables. Genes are given as human symbols even where the study used another organism, and not in the table's order.

Genes (6): EGFR, CDH17, CD274, KDR, CTLA4, CXCL12
Column: biomolecules-15-00639.nxml-Table_3-Name

Paper: PMC12109199
